Gene lists read by software from the paper's tables and supplementary files (Rummagene). Names were converted to human gene symbols, whatever the organism studied; row order is not kept.

Genes (77): PSMD13, TYMS, ADCY9, POLR1D, CDC25B, CDK18, CABLES2, CDC5L, CDKN2A, RTEL1, PAX3, BMPR2, ETV6, LDLR, TPM3, CERS2, ETS2, GAPDH, PSMD6, POLR2A, POLR2B, HTT, ERO1B, HNRNPK, TPP1, ELOA, REPS1, PDGFRL, MYH9, PML, AIPL1, BTRC, EXO1, CYBA, POLE, EP300, SUPT16H, TCF7L2, NUP62, LMNB2, ANAPC1, MTUS1, JAK2, KPNB1, DVL2, MAP3K7, UHRF1, SALL1, CAMKK2, DDX6, PARD3, GSPT1, ACADS, ADCK2, SORBS1, ARRB1, COPS3, SYK, RAB3B, SLC16A1, BUB1B, BSG, CCNT2, HADHB, ACVR1B, PTK7, NR2F6, ESPL1, HIPK2, DEK, POLR1G, PPP2R2B, PIK3R3, CCND2, GTPBP4, PTPN13, BCKDK
Column: oncotarget-07-15948-s002.docx-0-Supplementary_Table_1_Eighty_SNPs_in_miRNA_target_sites_identified_by_CLASH_and_evaluated_for_chemotherapy_response_and_survival_1
Caption: 0.05. The SNP ID, gene information, miRNA, and minor allele frequencies are shown in **Supplementary Table 1**

Genes (16): CDKN2A, ELOA, GSPT1, ACADS, RAB3B, HNRNPK, CCND2, SORBS1, MAP3K7, SALL1, POLR2A, ADCK2, UHRF1, PARD3, ETS2, ANAPC1
Column: oncotarget-07-15948.nxml--Target_Gene
Caption: in Supplementary Table 1. Of the 80 SNPs analyzed, 16 SNPs listed in Table **2**  Summary of sixteen SNPs and response to chemotherapy and overall survivalrecessiveANAPC1ETS2SORBS1POLR2AUHRF1PARD3RAB3BCDKN2AADCK2CCND2ACADSMAP3K7SALL1TCEB3HNRNPKGSPT1

Paper: PMC4941289
